Gene lists read by software from the paper's tables and supplementary files (Rummagene). Names were converted to human gene symbols, whatever the organism studied; row order is not kept.

Genes (347): ACSL1 ADCY4 ADIPOR1 ADM AGFG1 AHSP AIF1 AKIRIN2 ALAS2 AMELX ANK1 ANXA3 AP3B2 ARF4 ARG1 ARL4A ARL8A ARRB2 ASGR2 ASIC5 AZU1 BAMBI BASP1 BBOF1 BCL6 BEND7 BLVRB BNIP3L BPGM BPI BST1 BTNL8 C6orf163 CA1 CALM2 CAMP CAPN6 CAVIN4 CCNE1 CCNL1 CD177 CD36 CDC34 CDC42EP3 CDC45 CDC6 CDCA5 CDCA7 CDK1 CDKN3 CEACAM6 CEACAM8 CENPN CENPU CHURC1 CLDN17 CLEC7A CLSTN2 COX4I2 CREB5 CREG1 CRISP3 CTNNAL1 CYSTM1 DCAF12 DEFA4 DGKH DNAJC6 DOK3 DSC2 DYSF E2F1 E2F2 E2F8 ECHDC3 EIF1B ELANE ELOF1 EPB42 ERG ESPL1 EXOSC9 EXTL1 FAM53C FBXO7 FCGR3B FECH FGFBP1 FKBP1A FKBP5 FOXI1 FOXM1 FOXO3 GABRR1 GABRR2 GFOD2 GJB6 GLRX5 GMPR GNA15 GNG10 GPER1 GPR146 GPR84 GSG1 GSPT1 GYPA GYPB H1-0 H1-2 H1-3 H1-6 H2AC13 H2AC14 H2AJ HACD4 HBD HBM HBQ1 HEMGN HEPACAM2 HERC3 HLX HMGN2 HP HPSE HSD11B1 HTR4 IFI27 IFITM3 IGF2BP2 IGFL2 IL1RN INHBA INHBB INSC IRX4 KCNH3 KCNJ2 KIF23 KLF1 KLHL15 KLHL2 KLK14 KRT1 KRTAP11-1 LCN2 LDHA LDLR LGALS1 LILRB3 LIMK2 LMTK1 LPL LRRC2 LRRC4 LTBR LTF MAB21L3 MAF1 MAFG MAG MAGEA4 MAP1LC3B MAPK11 MAPK3 MARK3 MCEMP1 MCM4 MCM5 MELK MKI67 MKRN1 MMP25 MMP8 MMP9 MPO MPP1 MS4A8 MTARC1 MTHFD1L MXD3 MYADM MYL4 NATD1 NCF4 NDUFAF6 NECTIN2 NFIB NIPAL1 NKX3-2 NME1 NOP58 NPL NPTX1 NRAS NSUN3 ODAD4 OLFM4 OLIG3 OMG OR2W3 ORM1 OSBP2 PCGF5 PCLAF PCOLCE2 PDLIM7 PGLYRP1 PGM5 PICK1 PIP5K1A PLBD1 PLEK2 PLPPR2 PNRC1 PPM1A PPP4R2 PRELID3B PRTN3 PSG7 PTK2B PYGL RAB13 RAB1A RAD51 RALYL RANBP10 RANBP9 RAP1GAP RASGRP4 RBM38 RBPJ RBPMS RBX1 RETN RHEB RIOK3 RMND5A RNASE2 RNASE3 RNF10 RNF19B RNF24 RPIA RUFY2 S100A11 S100A12 S100A3 S100A8 S100A9 S100P SAT1 SBNO2 SDR9C7 SELENBP1 SEMA4A SERINC2 SFRP2 SH3GLB1 SHKBP1 SHROOM2 SIRPB1 SIRT1 SLBP SLC1A5 SLC22A24 SLC22A4 SLC4A1 SLC6A8 SLC9A8 SLPI SMTN SNCA SOWAHA SPACDR SPAG5 SPC25 SRPK1 SRRD SRXN1 STAG3 STC1 STMN1 STRADB STYK1 SULT1B1 SYTL4 TAAR8 TAB3 TAS2R1 TCN1 TCN2 TEDC2 TERB1 TFDP1 THBS3 THUMPD2 TK1 TLCD4 TLR5 TMEM132B TMEM167A TMEM184A TMEM52B TMOD1 TNS1 TRAK2 TRIB1 TRIM67 TRMT5 TSBP1 TTC36 TTK TUBA1A TUBA1B TUBA1C TUBA4A TUBB2A TUBB3 TUBB4B TYMS UBALD2 UBAP1 UBE2B UBE2C UBTD1 UGT1A6 UHRF1 UQCRC1 UQCRFS1 USP49 VASP VCF1 VPS9D1 VSNL1 VSTM1 WDR26 WFDC11 XK YOD1 YPEL4 ZBED11 ZDHHC19 ZFP36 ZNF326 ZNF687
Column: pone.0275864.s002.tsv--node
Caption: and more (Fig 5A). The complete list of functional annotations can be found in **S1**  (TSV)  Click here for additional data file

Genes (655): ABHD15 ACAT1 ACOT9 ACOX3 ADGRE3 ADH5 AGO1 AHNAK AIMP1 AKAP1 AKAP11 AKAP12 AKR1A1 ALDH1A1 AMY1B ANKH ANP32B ANXA2 AP1G2 APPL1 AQR ARHGAP17 ARHGAP9 ARHGEF18 ARHGEF7 ARID5B ASB9 ATL3 ATM ATP5F1B ATP5MC3 ATP5PO ATP6V0E2 ATRX ATXN10 ATXN2L AUP1 BACH2 BANF1 BANK1 BAZ2A BBIP1 BCL11A BCL7A BCLAF1 BLNK BNC2 BRD1 BTF3 BTG1 C12orf57 C22orf39 CANX CAPN2 CBL CBX7 CCR7 CCSER2 CCT3 CCT4 CCT8 CD19 CD1C CD200 CD22 CD44 CD52 CD69 CD72 CD74 CD79A CD79B CD81 CD83 CDK10 CDX2 CELSR3 CEP126 CEP68 CERS6 CHD1L CIITA CIRBP CLDND2 CLEC4C CLSTN1 CMPK1 COBLL1 COMMD3 COMMD6 COX11 COX5A COX6C COXFA4 CR2 CREB3L2 CRIP2 CRTC3 CSNK1E CTSB CTSH CUL5 CXCR4 CYB561A3 CYBB CYBRD1 CYC1 CYP20A1 DALRD3 DCAF16 DCAF17 DCANP1 DDHD2 DDR1 DDX1 DDX39A DDX5 DENND11 DFFA DGKA DHX15 DKC1 DLG1 DNAJB6 DNAJC16 DNAL1 DNM1L DNMT1 DNPEP DPH5 DPYD DRG1 DTWD1 DUS2 DUSP2 DUSP3 DYRK2 EBAG9 EEF1A1 EEF1B2 EEF1D EEF1G EEF2 EEF2K EEIG1 EFCAB13 EIF2B1 EIF2D EIF3A EIF3D EIF3E EIF3F EIF3H EIF3K EIF3L EIF3M EIF4A1 EIF4A2 EIF4B EIF4G1 ENO1 ENTR1 EOLA1 EPRS1 ERBIN ERCC3 ERCC5 ERGIC3 ESD ESR1 ESYT1 EVL EXT1 EZH1 EZR FAM153A FAM168B FAN1 FASTKD1 FBL FBP1 FBXL14 FBXL17 FBXO21 FBXO42 FCER1A FCMR FCRL2 FCRL3 FCRLA FGF9 FNBP4 FOXJ3 FYN GABBR1 GALNT10 GANAB GARRE1 GDI2 GID4 GLO1 GLS GNL2 GNPAT GNS GOLGA8B GPATCH8 GPR18 GPR183 GPX1 GPX3 GRPEL1 GSAP GSE1 GSPT2 GSTP1 GUSB HADHA HEXA HIF1AN HLA-DMB HLA-DOA HLA-DOB HLA-DPA1 HLA-DPB1 HLA-DQB1 HLA-DRA HLA-DRB1 HLCS HMGN3 HNRNPA1 HNRNPA2B1 HNRNPD HNRNPDL HNRNPH1 HSD17B4 HSP90AB1 HSPA1L HSPA8 HYOU1 IDH3B IL10RA IL16 IMMT IMP4 IMPDH2 INTS3 IPCEF1 IRAK3 IRF4 IRF8 ITFG2 ITGAD ITPKB ITPR1 ITPR3 JAK1 JUN KARS1 KCTD12 KCTD7 KDM4B KDM4C KLF10 KLF4 KLF9 KLRB1 KLRK1 KMT2E KTN1 LARGE1 LBH LGALS1 LGALS3 LGALS8 LILRA4 LPAR2 LRCH4 LRP8 LRPPRC LRRC8D LTB LY86 LZTFL1 MAFB MALT1 MAP3K4 MAPK1 MAPK8IP1 MAST3 MAT2A MCF2L MCM2 MCUB MDFIC MDH1 MDN1 METTL18 METTL9 MGST3 MICA MID2 MMGT1 MMP3 MOB3B MPHOSPH9 MRC1 MRPL3 MRPL57 MRPS35 MRPS7 MSH2 MSL1 MSMB MTIF2 MTO1 MUTYH MYOM2 MZF1 NAA15 NACA NAGPA NAP1L1 NARS1 NAXD NDUFA9 NDUFAB1 NDUFS1 NDUFS4 NDUFS6 NEK9 NELL2 NIPSNAP2 NMD3 NMT1 NONO NOP53 NPIPA1 NPLOC4 NPM1 NR3C2 NRCAM NRIP1 NUBP1 NUCLEOLIN NUP62 NUP85 ODC1 ODF2 OGT OPN3 ORAI3 OTUD3 OTUD4 P2RX5 PABPC4 PAK2 PARK7 PARP1 PBXIP1 PDE3B PDHA1 PDHX PDLIM1 PDXDC1 PEA15 PFN2 PHLPP2 PID1 PIH1D1 PIK3C2A PIK3C2B PKIA PKIG PKN2 PKP3 PLAC8 PLCXD1 PLOD3 PLXNB2 PMM1 PNMT POLE3 POLG POLR2H POLR2L POU2AF1 PPP1R3E PPRC1 PRICKLE3 PRMT1 PRPS1 PRRC2C PSMA1 PSMC5 PSMD14 PSMD3 PTDSS1 PTGDR2 PTMA PTOV1 PTPN2 PTPRM PWP1 R3HDM1 RAB14 RABEP2 RABGGTB RACK1 RAN RAP1GAP2 RASGRP2 RBBP6 RBL2 RBM3 RBM38 RECQL RFC4 RFTN1 RIN2 RIOX1 RNF126 RNF44 RNH1 RPL10 RPL10A RPL11 RPL13 RPL13A RPL14 RPL15 RPL17 RPL18 RPL19 RPL21 RPL22 RPL23 RPL23A RPL24 RPL26 RPL27 RPL27A RPL28 RPL30 RPL31 RPL32 RPL34 RPL35 RPL35A RPL36A RPL37 RPL37A RPL38 RPL39 RPL4 RPL5 RPL6 RPL7 RPL7A RPL8 RPL9 RPLP0 RPLP1 RPLP2 RPS10 RPS11 RPS12 RPS13 RPS14 RPS15 RPS16 RPS17 RPS18 RPS19 RPS20 RPS23 RPS24 RPS25 RPS27 RPS27A RPS28 RPS3 RPS3A RPS5 RPS6 RPS7 RRAS2 RTCB RTN1 RTRAF RUBCN RUNX3 RUVBL2 RXYLT1 S100A10 SAFB2 SARAF SATB1 SCRN1 SEC31A SEC63 SEMA4B SEPTIN6 SERPINB9 SET SETBP1 SETD2 SF3A3 SFPQ SGSH SGSM3 SH3BP4 SHLD2 SIDT1 SIRT4 SKIC3 SLC16A7 SLC25A3 SLC25A6 SLC27A3 SLC27A5 SLC35F2 SLC4A7 SLC7A7 SMAD3 SMC5 SNAI2 SNRNP200 SNRNP70 SNRPD3 SNRPF SOBP SP140L SPECC1L SPIB SRP19 SRRT SRSF2 SRSF3 SRSF5 SRSF6 SRSF7 SRSF8 SSR4 ST13 ST6GAL1 ST6GALNAC3 STAP1 STMN3 STRAP SUDS3 SUGP2 SUMO3 SUPT7L SYNCRIP SYNE3 SYPL1 SZT2 TBC1D4 TBC1D9 TBL1XR1 TCF3 TCF4 TCL1A TEX10 TGFB1 THAP12 THEM4 TIMELESS TIMM13 TIMM17A TLE5 TMC6 TMED10 TMED4 TMEM147 TMEM156 TMSB10 TNS3 TOMM20 TOMM7 TOP1MT TOP2B TPD52 TPP1 TPT1 TRA2B TRAF3IP3 TRAF5 TRAPPC2L TRIB2 TRIM27 TRIM32 TRIR TRIT1 TRMT11 TSC1 TSC22D3 TSPAN13 TSPYL4 TTC3 TTC31 TUFM TUT4 TXNIP UBA52 UBE3A UBE4B UCP2 UFC1 ULK4 UNG UPF3A UQCRC1 UQCRH UROD USP24 USP9X UTP18 UTP3 UXT VCAN VDAC2 VPREB3 VPS13A VPS36 VPS51 VPS52 WDR11 WDR6 XPO1 YARS1 YBX1 YPEL1 YTHDC2 YY1 ZBTB40 ZCCHC7 ZMAT3 ZMYND11 ZNF211 ZNF22 ZNF264 ZNF304 ZNF354A ZNF384 ZNF415 ZNF571 ZNF575 ZNF577 ZNF641 ZNF665 ZNF706 ZNF785 ZNF91
Column: pone.0275864.s003.tsv--node
Caption: (Fig 5A). The complete list of functional annotations can be found in S1 and **S2 Data**  (TSV)  Click here for additional data file

Paper: PMC9543640
